Paper: PMC12357531
Source: Rummagene, which extracts columns of genes from supplementary tables. Genes are given as human symbols even where the study used another organism, and not in the table's order.

Column: JMV-97-e70556.nxml-Table_1-Gene
Genes (30): CUBN FURIN NPC1 GANC PGM1 ABCB11 HSPG2 LDLR NR1H3 APOE GALT ABCB4 LRP1 ADIPOQ CFTR ABCA5 NPC1L1 PHKA1 LIPA AMY2B SI PCSK9 LIPC PYGM STAB2 MSR1 GALE APOA1 GAA ABCA13
